Source: Rummagene, which extracts columns of genes from supplementary tables. Genes are given as human symbols even where the study used another organism, and not in the table's order.

Genes (14): CD70 COL1A1 COL3A1 FBLN1 GDF11 JAG1 LAMB1 LTBP1 LTBP3 NID1 SERPINE2 TGM2 VCAM1 VCAN
Column: ijbsv16p2205s2.xlsx-Pairs_up_in_LUAD-ligand
Caption: Supplementary table 2  Click here for additional data file

Genes (8): ACVR2B CD27 COL13A1 ITGA1 ITGB1 ITGB5 LRP1 NOTCH3
Column: ijbsv16p2205s2.xlsx-Pairs_up_in_LUAD-receptor
Caption: Supplementary table 2  Click here for additional data file

Genes (35): ANGPTL2 B2M C1QA C3 CALM1 CCN1 CD40LG CDH1 CGN COL4A1 COL4A2 CSF2 DUSP18 EDN1 FGF2 FN1 GAS6 HBEGF HLA-A HLA-B HLA-G ICAM1 IHH LAMB3 LAMC2 LRPAP1 MST1 PROS1 SEMA4A SEMA7A SLIT2 TIMP1 TIMP2 TNFSF12 VIM
Column: ijbsv16p2205s2.xlsx-Pairs_down_in_LUAD-ligand
Caption: Supplementary table 2  Click here for additional data file

Genes (32): ABCA1 AXL C5AR1 CAV1 CD151 CD4 CD44 CD63 CD81 CD93 DCC EDNRB EGFR F11R HHIP HLA-F IL3RA ITGA3 ITGAX ITGB2 LILRB2 MST1R OCLN PLAUR PLXNC1 PLXND1 PTPRF ROBO4 SORT1 TGFBR2 TIE1 TNFRSF12A
Column: ijbsv16p2205s2.xlsx-Pairs_down_in_LUAD-receptor
Caption: Supplementary table 2  Click here for additional data file

Genes (24): ADAM28 BTLA CCL3 CCL4 CCL5 CD70 CDH1 COL1A2 CTHRC1 CXCL10 CXCL13 HLA-A HLA-B HLA-C HLA-E HSPG2 LAMB3 LAMC1 MDK PLAU SPINT1 TNFSF4 VCAM1 VEGFA
Column: ijbsv16p2205s2.xlsx-Pairs_up_in_T_cells-ligand
Caption: Supplementary table 2  Click here for additional data file

Genes (27): CCR1 CCR5 CD151 CD247 CD27 CD3D CD3G CD79A CXCR3 CXCR5 DDR1 ERBB3 FLT1 FZD6 ITGA1 ITGA2 ITGA3 ITGA4 ITGB4 ITGB7 KDR KLRD1 PTPRF PTPRS SDC1 ST14 TNFRSF4
Column: ijbsv16p2205s2.xlsx-Pairs_up_in_T_cells-receptor
Caption: Supplementary table 2  Click here for additional data file

Genes (35): A2M ADAM10 ALOX5AP C1QA C1QB C3 CALM1 CCN1 CCN2 CD14 CD40LG COL6A2 CX3CL1 CXCL3 CXCL5 EDN1 F13A1 FN1 HBEGF HLA-G ICAM1 ICAM2 ICAM3 IL10 LPL LRPAP1 PSAP SELPLG SEMA6A SERPINE1 SERPING1 TGFB1 TGM2 THBS1 VIM
Column: ijbsv16p2205s2.xlsx-Pairs_down_in_T_cells-ligand
Caption: Supplementary table 2  Click here for additional data file

Genes (29): ACVRL1 ALOX5 AXL C5AR1 CAV1 CD4 CD44 CD81 CD93 CX3CR1 CXCR1 CXCR4 EDNRB ESAM GPIHBP1 IL10RA ITGAM ITGAX ITGB1 ITGB2 LILRB1 LILRB2 LRP1 PDE1B PLAUR PLXNA4 SDC2 SORT1 TGFBR2
Column: ijbsv16p2205s2.xlsx-Pairs_down_in_T_cells-receptor
Caption: Supplementary table 2  Click here for additional data file

Genes (41): ADAM28 CALM2 CALM3 CALR CCL20 CCL26 CD70 COL18A1 COL1A1 COL2A1 COL3A1 CTHRC1 CXCL10 CXCL11 CXCL13 DLL1 EREG GNAI2 HMGB1 JAG1 LAMB1 LYPD3 MDK NID1 NRG2 NUCB2 PIGF PLAU PODXL2 PRSS23 PTN SEMA4B SEMA4C SFRP1 SPINT1 SPP1 TGFA TGM2 TNC VCAM1 VCAN
Column: ijbsv16p2205s2.xlsx-Pairs_in_LUAD_T_cells-ligand
Caption: Supplementary table 2  Click here for additional data file

Genes (27): AGR2 CCR1 CCR5 CD27 CXCR3 CXCR5 DCBLD2 DDR1 ERAP1 ERBB3 FLT1 FZD6 ITGA1 ITGA2 ITGA3 ITGA4 ITGB4 ITGB7 KDR NOTCH3 PLXNB2 PTPRF PTPRS SDC1 SELL ST14 TMEM222
Column: ijbsv16p2205s2.xlsx-Pairs_in_LUAD_T_cells-receptor
Caption: Supplementary table 2  Click here for additional data file

Genes (36): ADAM12 BTLA CALR CD70 CDH2 COL1A1 COL1A2 COL3A1 EBI3 EFNA1 EFNA4 HLA-B HSP90B1 HSPG2 ITGB3BP L1CAM LAMB3 LAMC1 LGALS3BP LTBP3 LTF MDK PLAU PTN SAA1 SEMA3B SEMA4B SEMA7A SPP1 TFPI TNFSF14 TNFSF4 TNFSF9 VCAM1 VEGFA ZG16B
Column: ijbsv16p2205s2.xlsx-Pairs_in_T_LUAD_cells-ligand
Caption: Supplementary table 2  Click here for additional data file

Genes (26): CANX CD27 CHRM3 COL13A1 COL17A1 CXCR4 DCBLD2 EPHA4 EPHB2 GPC2 IL27RA ITGA1 ITGAE ITGB1 ITGB4 ITGB5 KDR LRP1 LTBR NRP1 PTPRS SCARB1 TRAF2 VANGL1 VLDLR VTCN1
Column: ijbsv16p2205s2.xlsx-Pairs_in_T_LUAD_cells-receptor
Caption: Supplementary table 2  Click here for additional data file

Genes (702): A2M AANAT ACE ADAM10 ADAM12 ADAM15 ADAM17 ADAM2 ADAM23 ADAM28 ADAM9 ADCYAP1 ADIPOQ ADM ADM2 AFDN AGRN AGRP AGT AHSG ALB ALOX5AP AMELX AMELY AMH ANGPT1 ANGPT2 ANGPT4 ANGPTL1 ANGPTL2 ANGPTL3 ANGPTL4 ANOS1 ANXA1 APLN APOB APOC3 APOD APOE APP AREG ARF1 ARTN ASIP AVP AZGP1 B2M BCAN BDNF BGN BMP10 BMP15 BMP2 BMP3 BMP4 BMP5 BMP6 BMP7 BMP8B BST1 BTC BTLA C1QA C1QB C1QTNF1 C1QTNF5 C3 C4A C4B C4BPA C5 C6orf15 CALCA CALCB CALM1 CALM2 CALM3 CALR CAMP CCK CCL1 CCL11 CCL13 CCL14 CCL15 CCL16 CCL17 CCL18 CCL19 CCL2 CCL20 CCL21 CCL22 CCL23 CCL24 CCL25 CCL26 CCL27 CCL28 CCL3 CCL3L1 CCL3L3 CCL4 CCL5 CCL7 CCL8 CCN1 CCN2 CD14 CD24 CD34 CD40LG CD55 CD5L CD70 CDH1 CEL CELA3B CFAP276 CFH CGA CGB8 CGN CHAD CLCF1 CLEC11A CLEC3A CNTF CNTN2 CNTN4 COL11A1 COL14A1 COL18A1 COL1A1 COL1A2 COL2A1 COL3A1 COL4A1 COL4A2 COL4A3 COL4A4 COL4A5 COL4A6 COL5A1 COL5A2 COL5A3 COL6A1 COL6A2 COL6A3 COL7A1 COL8A1 COL9A1 COL9A2 COL9A3 COLQ CORT CP CPAMD8 CRH CRIPTO CRP CSF1 CSF2 CSF3 CSH1 CSH2 CSHL1 CTF1 CTHRC1 CUBN CX3CL1 CXCL1 CXCL10 CXCL11 CXCL12 CXCL13 CXCL16 CXCL2 CXCL3 CXCL5 CXCL6 CXCL8 CXCL9 DCN DEFB1 DEFB103A DEFB103B DEFB4A DEFB4B DHH DKK1 DKK2 DLK1 DLK2 DLL1 DLL3 DLL4 DSCAM DUSP18 EBI3 ECM1 EDA EDIL3 EDN1 EDN2 EDN3 EFEMP1 EFEMP2 EFNA1 EFNA2 EFNA3 EFNA4 EFNA5 EFNB1 EFNB2 EFNB3 EGF EGFL8 EPGN EPO EREG F10 F11 F12 F13A1 F2 F7 F8 F9 FARP2 FASLG FAT4 FBLN1 FBLN2 FBN1 FCN2 FGA FGB FGF1 FGF10 FGF11 FGF12 FGF13 FGF14 FGF16 FGF17 FGF18 FGF19 FGF2 FGF20 FGF21 FGF22 FGF23 FGF3 FGF4 FGF5 FGF6 FGF7 FGF8 FGF9 FGG FGL1 FIRRM FLT3LG FN1 FSHB FST GAD1 GAL GALP GAS6 GAST GCG GDF10 GDF11 GDF2 GDF5 GDF6 GDF7 GDF9 GDNF GH1 GH2 GHRH GHRL GIP GNAI2 GNAS GNB3 GNRH1 GNRH2 GPC3 GPHA2 GPI GREM1 GRP GSTP1 GUCA2A GUCA2B GZMB HAS2 HBEGF HCRT HDC HEBP1 HGF HHIPL2 HLA-A HLA-B HLA-C HLA-E HLA-G HMGB1 HP HRAS HRG HSP90AA1 HSP90B1 HSPA1A HSPG2 IAPP IBSP ICAM1 ICAM2 ICAM3 ICAM4 ICAM5 IFNA1 IFNA10 IFNA13 IFNA14 IFNA16 IFNA17 IFNA2 IFNA21 IFNA4 IFNA5 IFNA6 IFNA7 IFNA8 IFNB1 IFNG IFNL1 IFNL2 IFNL3 IFNW1 IGF1 IGF2 IGFBP4 IGFL1 IGFL2 IGFL3 IHH IL10 IL11 IL12A IL12B IL13 IL15 IL16 IL17A IL17B IL17F IL18 IL19 IL1A IL1B IL1RN IL2 IL20 IL21 IL22 IL23A IL24 IL25 IL26 IL27 IL3 IL31 IL34 IL38 IL4 IL5 IL6 IL7 IL9 INHA INHBA INHBB INHBC INHBE INS INSL3 INSL5 ITGB3BP ITIH2 JAG1 JAG2 KISS1 KITLG KLK3 KNG1 KRTAP4-12 L1CAM LACRT LAMA1 LAMA2 LAMA3 LAMA4 LAMA5 LAMB1 LAMB2 LAMB3 LAMC1 LAMC2 LAMC3 LCN1 LCN2 LEFTY2 LEP LGALS3BP LHB LIF LIN7C LIPC LIPH LPA LPL LRP1B LRPAP1 LTA LTB LTBP1 LTBP3 LTF LY6G5C LY86 LYPD3 LYZ MADCAM1 MATN1 MBL2 MDK MELTF MEPE MFAP2 MFAP5 MFGE8 MFNG MIA MLN MMP1 MMP12 MMP13 MMP2 MMP7 MMP9 MST1 MSTN MUC2 MUC7 MYOC NAMPT NCAM1 NCAN NDP NGF NID1 NID2 NLGN1 NLGN2 NLGN3 NMB NMS NMU NODAL NPB NPFF NPNT NPPA NPPB NPPC NPS NPVF NPW NPY NRG1 NRG2 NRG3 NRG4 NRTN NTF3 NTF4 NTN1 NTN3 NTN4 NTNG1 NTNG2 NTS NUCB2 NXPH1 NXPH2 NXPH3 OBP2A OLAH OLFM2 OMG ORM1 OSM OSTN OXT P4HB PAPLN PCSK9 PDAP1 PDGFA PDGFB PDGFC PDGFD PDX1 PDYN PENK PF4 PGF PI3 PIGF PIP PKM PLA2G10 PLAT PLAU PLG PLTP PMCH PNOC PODXL PODXL2 POMC PON2 PPBP PPY PRL PRLH PRND PROC PROK1 PROK2 PROS1 PRSS23 PSAP PSEN1 PSPN PTDSS1 PTGS2 PTH PTH2 PTHLH PTMA PTN PYY QDPR QRFP RAET1E RARRES2 RBP3 RBP4 RELN REN RGMA RGMB RIMS1 RIMS2 RLN1 RLN2 RLN3 RNASE2 RPH3A RPS19 RSPO1 RSPO2 RSPO3 RSPO4 RTN4 S100A8 S100A9 SAA1 SCGB1A1 SCGB3A1 SCGB3A2 SCT SELPLG SEMA3A SEMA3B SEMA3C SEMA3D SEMA3E SEMA3F SEMA3G SEMA4A SEMA4B SEMA4C SEMA4D SEMA4F SEMA4G SEMA5A SEMA6A SEMA6D SEMA7A SERPINA1 SERPINA7 SERPINC1 SERPINE1 SERPINE2 SERPING1 SFRP1 SFTPA1 SFTPA2 SFTPD SHANK1 SHBG SHH SLIT1 SLIT2 SLIT3 SLPI SORBS1 SOST SPINK1 SPINT1 SPON2 SPP1 SST SYTL3 TAC1 TAC3 TAC4 TCN2 TCTN1 TF TFPI TG TGFA TGFB1 TGFB2 TGFB3 TGM2 THBS1 THBS2 THPO TIMP1 TIMP2 TIMP3 TNC TNF TNFSF10 TNFSF11 TNFSF12 TNFSF13 TNFSF13B TNFSF14 TNFSF15 TNFSF18 TNFSF4 TNFSF8 TNFSF9 TPH1 TRH TSHB TSLP UBA52 UCN UCN2 UCN3 ULBP2 UTS2 UTS2B VASP VCAM1 VCAN VEGFA VEGFB VEGFC VEGFD VIM VIP VTN VWF WNT1 WNT11 WNT16 WNT2 WNT3 WNT3A WNT4 WNT5A WNT7A WNT7B XCL1 XCL2 YARS1 ZG16B ZP3
Column: ijbsv16p2205s2.xlsx-Total_pairs-Ligand_ApprovedSymbol
Caption: Supplementary table 2  Click here for additional data file

Genes (690): ABCA1 ACKR1 ACKR2 ACKR3 ACKR4 ACKR5 ACVR1 ACVR1B ACVR1C ACVR2A ACVR2B ACVRL1 ADCY1 ADCY7 ADCY8 ADCY9 ADCYAP1R1 ADGRB2 ADGRE2 ADGRG1 ADGRL1 ADGRL2 ADGRL4 ADIPOR1 ADIPOR2 ADORA1 ADORA2B ADRA2A ADRA2B ADRB2 ADRB3 AGR2 AGTR1 AGTR2 ALK ALOX5 AMFR AMHR2 APCDD1 APLNR APLP2 AQP1 AQP6 ART1 ASGR1 ASGR2 ASIC3 ATP1A3 ATP6AP2 ATRN AVPR1A AVPR1B AVPR2 AXL BAMBI BCAM BDKRB1 BDKRB2 BEX3 BMPR1A BMPR1B BMPR2 BOC BRS3 C3AR1 C5AR1 C5AR2 CACHD1 CACNA1C CALCR CALCRL CANX CATSPER1 CAV1 CCKAR CCKBR CCR1 CCR10 CCR2 CCR3 CCR4 CCR5 CCR6 CCR7 CCR8 CCR9 CCRL2 CD109 CD151 CD177 CD180 CD19 CD1A CD1B CD247 CD27 CD28 CD36 CD3D CD3G CD4 CD40 CD44 CD46 CD47 CD48 CD5 CD53 CD63 CD72 CD74 CD79A CD81 CD82 CD9 CD93 CDH10 CDH19 CDH2 CDH5 CDH6 CDH7 CDON CELSR1 CFTR CHRM1 CHRM3 CHRNA4 CLDN2 CLDN4 CLEC10A CLEC2B CLEC4M CMKLR1 CMKLR2 CNGA2 CNR1 CNTFR CNTN1 CNTNAP1 CNTNAP2 COL13A1 COL17A1 CR1 CRHR1 CRHR2 CRLF1 CSF1R CSF2RA CSF2RB CSF3R CSPG4 CX3CR1 CXCR1 CXCR2 CXCR3 CXCR4 CXCR5 CXCR6 DCBLD2 DCC DCHS1 DDR1 DDR2 DLK2 DPP4 DRD2 DRD4 DYSF EDA2R EDAR EDNRA EDNRB EGFR ENG EPHA1 EPHA2 EPHA3 EPHA4 EPHA5 EPHA6 EPHA7 EPHA8 EPHB1 EPHB2 EPHB3 EPHB4 EPHB6 EPOR ERAP1 ERBB2 ERBB3 ERBB4 ERG28 ESAM F11R F2R F2RL1 F2RL2 F2RL3 F3 FAP FAS FCER1A FCGR1A FGFR1 FGFR2 FGFR3 FGFR4 FGFRL1 FLT1 FLT3 FLT4 FPR1 FPR2 FPR3 FSHR FXYD6 FZD1 FZD10 FZD2 FZD3 FZD4 FZD5 FZD6 FZD7 FZD8 FZD9 GABBR2 GALR1 GALR2 GALR3 GCGR GFRA1 GFRA2 GFRA3 GFRA4 GHR GHRHR GHSR GIPR GJB2 GLP1R GLP2R GNRHR GP1BA GP1BB GP6 GP9 GPC1 GPC2 GPC4 GPC5 GPIHBP1 GPR135 GPR151 GPR162 GPR37 GPR37L1 GPR39 GPR75 GRIN2C GRIN2D GRM1 GRM3 GRM4 GRM5 GRM7 GRPR GUCY2C GUCY2D GYPE HCRTR1 HCRTR2 HFE HHIP HJV HLA-F HMMR HRH1 HRH2 HRH3 HRH4 HTR1A HTR1B HTR1D HTR1E HTR1F HTR2A HTR2B HTR2C HTR4 HTR5A HTR6 HTR7 IFITM1 IFNAR1 IFNAR2 IFNGR1 IFNGR2 IFNLR1 IGF1R IGF2R IGFLR1 IL10RA IL10RB IL11RA IL12RB1 IL12RB2 IL13RA1 IL13RA2 IL15RA IL17RA IL17RB IL17RC IL18R1 IL18RAP IL1R1 IL1R2 IL1RAP IL1RAPL1 IL20RA IL20RB IL21R IL22RA1 IL22RA2 IL23R IL27RA IL2RA IL2RB IL2RG IL31RA IL36R IL3RA IL4R IL5RA IL6R IL6ST IL7R IL9R INSR ITGA1 ITGA10 ITGA11 ITGA2 ITGA2B ITGA3 ITGA4 ITGA5 ITGA6 ITGA7 ITGA8 ITGA9 ITGAD ITGAE ITGAL ITGAM ITGAV ITGAX ITGB1 ITGB2 ITGB3 ITGB4 ITGB5 ITGB6 ITGB7 ITGB8 JMJD6 KCNA3 KCND1 KCND2 KCNJ10 KCNJ15 KCNJ4 KCNN4 KCNQ1 KCNQ3 KCNQ5 KDR KEL KIDINS220 KIR2DL1 KIR2DL3 KIR2DL4 KIR2DS4 KIR3DL1 KIR3DL2 KISS1R KIT KLB KLRC1 KLRC2 KLRD1 KLRG1 KLRK1 KREMEN1 KREMEN2 LAMP1 LDLR LEPR LGR4 LGR5 LGR6 LHCGR LIFR LILRA3 LILRB1 LILRB2 LINGO1 LMBR1L LPAR1 LPAR2 LPAR3 LPAR4 LRP1 LRP11 LRP2 LRP4 LRP5 LRP6 LRP8 LRRC4 LRRC4C LSR LTBR LY6G6C LY96 LYVE1 MAG MAGED1 MARCO MAS1 MC1R MC2R MC3R MC4R MC5R MCAM MCHR1 MCHR2 MERTK MET MFRP MGRN1 MIP MLNR MMP24 MOG MPL MRC2 MRGPRX1 MRGPRX2 MST1R MTNR1A MTNR1B MUSK MYLK MYLK2 NCR3 NCSTN NECTIN1 NECTIN2 NECTIN3 NECTIN4 NEO1 NGFR NMBR NMUR1 NMUR2 NOTCH1 NOTCH2 NOTCH3 NOTCH4 NPBWR1 NPBWR2 NPFFR1 NPFFR2 NPR1 NPR2 NPR3 NPSR1 NPTN NPY1R NPY2R NPY4R NPY5R NRCAM NRP1 NRP2 NRSN1 NRXN1 NRXN2 NRXN3 NT5E NTRK1 NTRK2 NTRK3 NTSR1 NTSR2 OCLN OGFR OLR1 OPRD1 OPRK1 OPRL1 OPRM1 OR1E1 OR1G1 ORAI2 OSMR OXTR P2RX7 P2RY12 P2RY14 PDE1A PDE1B PDE1C PDGFRA PDGFRB PECAM1 PGAP6 PGRMC1 PHEX PLA2R1 PLAUR PLD2 PLGRKT PLPP6 PLSCR4 PLXNA1 PLXNA2 PLXNA3 PLXNA4 PLXNB1 PLXNB2 PLXNB3 PLXNC1 PLXND1 PRLHR PRLR PROCR PROKR1 PROKR2 PTCH1 PTCH2 PTGDR PTGDR2 PTGIR PTH1R PTH2R PTPRA PTPRB PTPRD PTPRF PTPRG PTPRM PTPRS PTPRU PTPRZ1 PVR QRFPR RAMP1 RAMP2 RAMP3 RET RHAG RHBDL2 ROBO1 ROBO2 ROBO3 ROBO4 ROR1 ROR2 RPSA RTN4R RTN4RL1 RXFP1 RXFP2 RXFP3 RXFP4 RYK S1PR1 S1PR3 S1PR4 S1PR5 SCARB1 SCARF1 SCN10A SCN4A SCN5A SCN8A SCTR SDC1 SDC2 SDC3 SDC4 SELE SELL SELP SIRPA SIRPB1 SIRPG SLC16A2 SLC16A4 SLC17A7 SLC18A2 SLC18A3 SLC2A2 SLC37A1 SLC40A1 SLC44A5 SLC45A3 SLC5A11 SLC9C2 SMO SORCS3 SORL1 SORT1 SSTR1 SSTR2 SSTR3 SSTR4 SSTR5 ST14 STRA6 TACR1 TACR2 TACR3 TBXA2R TEK TFR2 TFRC TGFBR1 TGFBR2 TGFBR3 THBD TIE1 TLR1 TLR2 TLR4 TLR5 TLR6 TLR7 TLR9 TMEM222 TMEM67 TMPRSS6 TNFRSF10A TNFRSF10B TNFRSF10C TNFRSF10D TNFRSF11A TNFRSF11B TNFRSF12A TNFRSF13B TNFRSF13C TNFRSF14 TNFRSF17 TNFRSF18 TNFRSF19 TNFRSF1A TNFRSF1B TNFRSF21 TNFRSF25 TNFRSF4 TNFRSF6B TNFRSF8 TNFRSF9 TRAF2 TRAF3 TREM2 TRHR TRPC3 TRPC5 TSHR TSPAN1 TYRO3 TYROBP UNC5A UNC5B UNC5C UNC5D UTS2R VANGL1 VIPR1 VIPR2 VLDLR VTCN1 XCR1 ZNRF3
Column: ijbsv16p2205s2.xlsx-Total_pairs-Receptor_ApprovedSymbol
Caption: Supplementary table 2  Click here for additional data file

Genes (463): A2M AANAT ACE ADAM10 ADAM12 ADAM15 ADAM17 ADAM2 ADAM23 ADAM28 ADAM9 ADCYAP1 ADIPOQ ADM ADM2 AFDN AGRP AGT ALB AMH ANGPT1 ANGPT2 ANGPTL4 ANOS1 ANXA1 APLN APOB APOC3 APOE AREG ARTN ASIP AVP BDNF BMP10 BMP15 BMP2 BMP4 BMP6 BMP7 BTC C3 C5 CALCA CALCB CALR CAMP CCK CCL1 CCL11 CCL13 CCL14 CCL15 CCL16 CCL17 CCL18 CCL19 CCL2 CCL20 CCL21 CCL22 CCL23 CCL24 CCL25 CCL26 CCL27 CCL28 CCL3 CCL4 CCL5 CCL7 CCL8 CCN1 CCN2 CD24 CD34 CD40LG CD55 CD70 CDH1 CFH CGA CHAD CLCF1 CLEC11A CNTF COL18A1 COL1A1 COL2A1 COL4A1 COL5A3 CORT CRH CRIPTO CSF1 CSF2 CX3CL1 CXCL1 CXCL10 CXCL11 CXCL12 CXCL13 CXCL16 CXCL2 CXCL3 CXCL5 CXCL6 CXCL8 CXCL9 DEFB1 DHH DKK1 DKK2 DLL1 DLL3 DLL4 DUSP18 EDA EDN1 EDN2 EDN3 EFNA1 EFNA2 EFNA3 EFNA4 EFNA5 EFNB1 EFNB2 EFNB3 EGF EPO EREG F13A1 F2 F7 F8 F9 FASLG FGA FGF1 FGF10 FGF11 FGF12 FGF13 FGF14 FGF16 FGF17 FGF18 FGF19 FGF2 FGF20 FGF21 FGF22 FGF23 FGF3 FGF4 FGF5 FGF6 FGF7 FGF8 FGF9 FLT3LG FN1 FSHB FST GAD1 GAL GALP GAS6 GAST GCG GDF10 GDF11 GDF2 GDF5 GDF6 GDF7 GDF9 GDNF GH1 GHRH GHRL GIP GNAI2 GNB3 GNRH1 GNRH2 GPHA2 GPI GREM1 GRP GSTP1 GUCA2A GUCA2B GZMB HAS2 HBEGF HCRT HDC HGF HLA-A HLA-B HLA-C HLA-E HLA-G HRAS HSP90B1 HSPA1A HSPG2 IAPP ICAM1 ICAM2 ICAM3 ICAM4 ICAM5 IFNA1 IFNB1 IFNG IFNL1 IFNL2 IFNL3 IFNW1 IGF1 IGF2 IHH IL10 IL11 IL12A IL12B IL13 IL15 IL17A IL17B IL18 IL19 IL1A IL1B IL2 IL20 IL21 IL22 IL23A IL24 IL25 IL3 IL31 IL4 IL5 IL6 IL7 IL9 INHA INHBA INHBB INHBC INS INSL3 INSL5 ITGB3BP JAG1 JAG2 KISS1 KITLG KNG1 L1CAM LAMA1 LAMA2 LAMA3 LAMA4 LAMA5 LAMB1 LAMB2 LAMB3 LAMC2 LAMC3 LEFTY2 LEP LHB LIF LIPH LRPAP1 LTA LTB LTF MADCAM1 MDK MLN MMP13 MMP9 MST1 MSTN MUC2 NAMPT NCAM1 NDP NGF NID1 NLGN1 NLGN2 NLGN3 NMB NMS NMU NODAL NPB NPFF NPNT NPPA NPPB NPPC NPS NPVF NPW NPY NRG1 NRG2 NRG3 NRTN NTF3 NTF4 NTN1 NTN3 NTN4 NTNG1 NTNG2 NTS NXPH1 NXPH2 NXPH3 OMG OSM OXT P4HB PDAP1 PDGFA PDGFB PDGFC PDGFD PDX1 PDYN PENK PF4 PGF PKM PLAT PLAU PLG PMCH PNOC PODXL2 POMC PPBP PPY PRL PRLH PRND PROC PROK1 PROK2 PROS1 PSAP PSEN1 PSPN PTDSS1 PTGS2 PTH PTHLH PTMA PTN PYY RARRES2 RELN REN RGMA RGMB RLN1 RLN2 RLN3 RSPO1 RSPO2 RSPO3 RSPO4 RTN4 SCGB3A1 SCT SELPLG SEMA3A SEMA3B SEMA3C SEMA3E SEMA3F SEMA4A SEMA4D SEMA4F SEMA5A SEMA6A SEMA6D SEMA7A SERPINA1 SERPINC1 SERPINE1 SERPINE2 SERPING1 SFTPA1 SHANK1 SHH SLIT1 SLIT2 SLIT3 SORBS1 SOST SPP1 SST TAC1 TAC3 TAC4 TF TFPI TG TGFA TGFB1 TGFB2 TGFB3 TGM2 THBS1 THBS2 THPO TNF TNFSF10 TNFSF11 TNFSF12 TNFSF13 TNFSF13B TNFSF14 TNFSF15 TNFSF18 TNFSF4 TNFSF8 TNFSF9 TPH1 TRH TSHB UCN UCN2 UCN3 ULBP2 UTS2 VCAM1 VEGFA VEGFC VEGFD VIP VTN VWF WNT1 WNT11 WNT3 WNT4 WNT5A WNT7A WNT7B XCL1 ZP3
Column: ijbsv16p2205s2.xlsx-Total_pairs-HPMR_Ligand
Caption: Supplementary table 2  Click here for additional data file

Genes (515): ACKR1 ACKR3 ACKR5 ACVR1 ACVR1B ACVR1C ACVR2A ACVR2B ACVRL1 ADCYAP1R1 ADGRB2 ADGRE2 ADGRG1 ADGRL1 ADGRL2 ADGRL4 ADIPOR1 ADIPOR2 ADORA1 ADORA2B ADRA2A ADRA2B ADRB2 ADRB3 AGR2 AGTR1 AGTR2 ALK AMFR AMHR2 APLNR ASGR1 ASGR2 ATP6AP2 ATRN AVPR1A AVPR1B AVPR2 AXL BAMBI BDKRB1 BDKRB2 BEX3 BMPR1A BMPR1B BMPR2 BOC BRS3 C3AR1 C5AR1 C5AR2 CALCR CALCRL CCKAR CCKBR CCR1 CCR10 CCR2 CCR3 CCR4 CCR5 CCR6 CCR7 CCR8 CCR9 CCRL2 CD151 CD27 CD36 CD3G CD40 CD44 CD47 CD53 CD63 CD81 CD82 CD9 CD93 CDON CELSR1 CHRM1 CHRM3 CLEC10A CLEC4M CMKLR1 CMKLR2 CNR1 CNTFR CNTN1 CNTNAP1 CRHR1 CRHR2 CRLF1 CSF1R CSF2RA CSF2RB CSF3R CX3CR1 CXCR2 CXCR3 CXCR4 CXCR5 CXCR6 DCC DDR1 DDR2 DRD2 DRD4 EDA2R EDAR EDNRA EDNRB EGFR ENG EPHA1 EPHA2 EPHA3 EPHA4 EPHA5 EPHA6 EPHA7 EPHA8 EPHB1 EPHB2 EPHB3 EPHB4 EPHB6 EPOR ERBB2 ERBB3 ERBB4 F2R F2RL1 F2RL2 F2RL3 F3 FAS FGFR1 FGFR2 FGFR3 FGFR4 FGFRL1 FLT1 FLT3 FLT4 FPR1 FPR2 FPR3 FSHR FZD1 FZD10 FZD2 FZD3 FZD4 FZD5 FZD6 FZD7 FZD8 FZD9 GABBR2 GALR1 GALR2 GALR3 GCGR GFRA1 GFRA2 GFRA3 GFRA4 GHR GHRHR GHSR GIPR GLP1R GLP2R GNRHR GPC1 GPR135 GPR151 GPR37 GPR37L1 GPR39 GPR75 GRM1 GRM3 GRM4 GRM5 GRM7 GRPR GUCY2C GUCY2D HCRTR1 HCRTR2 HFE HHIP HMMR HRH1 HRH2 HRH3 HRH4 HTR1A HTR1B HTR1D HTR1E HTR1F HTR2A HTR2B HTR2C HTR4 HTR5A HTR6 HTR7 IFNAR1 IFNAR2 IFNGR1 IFNGR2 IFNLR1 IGF1R IGF2R IL10RA IL10RB IL11RA IL12RB1 IL12RB2 IL13RA1 IL13RA2 IL15RA IL17RA IL17RB IL17RC IL18R1 IL18RAP IL1R1 IL1R2 IL1RAP IL1RAPL1 IL20RA IL20RB IL21R IL22RA1 IL22RA2 IL23R IL2RA IL2RB IL2RG IL31RA IL3RA IL4R IL5RA IL6R IL6ST IL7R IL9R INSR ITGA1 ITGA10 ITGA11 ITGA2 ITGA2B ITGA3 ITGA4 ITGA5 ITGA6 ITGA7 ITGA8 ITGA9 ITGAD ITGAE ITGAL ITGAM ITGAV ITGAX ITGB1 ITGB2 ITGB3 ITGB4 ITGB5 ITGB6 ITGB7 ITGB8 JMJD6 KDR KIR2DL1 KIR2DL3 KIR2DL4 KIR2DS4 KIR3DL1 KIR3DL2 KISS1R KIT KLRC1 KLRC2 KLRD1 KLRG1 KLRK1 KREMEN1 KREMEN2 LDLR LEPR LGR4 LGR5 LGR6 LHCGR LIFR LILRA3 LILRB1 LILRB2 LINGO1 LPAR2 LPAR3 LPAR4 LRP1 LRP11 LRP2 LRP5 LRP6 LRP8 LRRC4 LRRC4C LTBR LY96 MAGED1 MAS1 MC1R MC2R MC3R MC4R MC5R MCHR1 MCHR2 MERTK MET MGRN1 MLNR MPL MRC2 MRGPRX1 MRGPRX2 MST1R MTNR1A MTNR1B MUSK NCR3 NCSTN NECTIN1 NECTIN2 NECTIN3 NECTIN4 NEO1 NGFR NMBR NMUR1 NMUR2 NOTCH1 NOTCH2 NOTCH3 NOTCH4 NPBWR1 NPBWR2 NPFFR1 NPFFR2 NPR1 NPR2 NPR3 NPSR1 NPY1R NPY2R NPY5R NRP1 NRP2 NRXN1 NRXN2 NRXN3 NTRK1 NTRK2 NTRK3 NTSR1 NTSR2 OGFR OLR1 OPRK1 OPRL1 OPRM1 OR1E1 OR1G1 OSMR OXTR P2RY12 P2RY14 PDGFRA PDGFRB PLA2R1 PLAUR PLXNA1 PLXNA2 PLXNA3 PLXNA4 PLXNB1 PLXNB2 PLXNB3 PLXNC1 PLXND1 PRLHR PRLR PROCR PROKR1 PROKR2 PTCH1 PTCH2 PTGDR PTGDR2 PTGIR PTH1R PTH2R PTPRA PTPRD PTPRF PTPRM PTPRS PTPRU PTPRZ1 PVR QRFPR RAMP1 RAMP2 RAMP3 RET ROBO1 ROBO2 ROBO3 ROBO4 ROR2 RPSA RTN4R RXFP1 RXFP2 RXFP3 RXFP4 RYK S1PR3 S1PR4 S1PR5 SCARB1 SCARF1 SCTR SDC1 SDC2 SDC3 SDC4 SELE SELL SELP SMO SORL1 SORT1 SSTR1 SSTR2 SSTR3 SSTR4 SSTR5 STRA6 TACR1 TACR2 TACR3 TBXA2R TEK TFR2 TFRC TGFBR1 TGFBR2 TGFBR3 THBD TIE1 TLR1 TLR2 TLR4 TLR7 TLR9 TNFRSF10A TNFRSF10B TNFRSF10C TNFRSF10D TNFRSF11A TNFRSF11B TNFRSF12A TNFRSF13B TNFRSF13C TNFRSF14 TNFRSF17 TNFRSF18 TNFRSF19 TNFRSF1A TNFRSF1B TNFRSF21 TNFRSF25 TNFRSF4 TNFRSF6B TNFRSF8 TNFRSF9 TRAF2 TRAF3 TREM2 TRHR TSHR TSPAN1 TYRO3 UNC5A UNC5B UNC5C UNC5D UTS2R VIPR1 VIPR2 VLDLR XCR1
Column: ijbsv16p2205s2.xlsx-Total_pairs-HPMR_Receptor
Caption: Supplementary table 2  Click here for additional data file

Paper: PMC7294944
